Source: Rummagene, which extracts columns of genes from supplementary tables. Genes are given as human symbols even where the study used another organism, and not in the table's order.

Genes (405): A2M, AARS1, ACTA2, ACTB, ACTBL2, ACTN1, ACTN4, AFP, AHNAK, ALB, ALPP, ANP32A, ANP32B, ANP32E, ANXA2, ANXA5, ANXA6, AP1B1, AP3B1, AP3B2, AP3D1, APOA1, APOD, ARCN1, ARF1, ARHGAP1, ARHGDIA, ATP5F1B, BCAT1, BCCIP, BGN, BSG, BZW2, C1QBP, CALD1, CALM1, CALR, CALU, CANX, CAP1, CAPN1, CAPN2, CAPNS1, CAPZA1, CAPZB, CAVIN1, CAVIN3, CBX1, CCDC6, CCT2, CCT8, CD248, CDC37, CKAP4, CKB, CLIC1, CLIC4, CLTC, CLTCL1, CNPY2, COL12A1, COL1A1, COL1A2, COL2A1, COL3A1, COL5A1, COL6A1, COL6A2, COL6A3, COPA, COPB1, COPB2, COPZ1, CORO1C, CRK, CRTAP, CSPG4, CTCFL, CTSB, CTSD, CUTA, DBN1, DCN, DCTN1, DCTN2, DDB1, DDX39A, DDX39B, DHX15, DHX9, DIABLO, DKC1, DLST, DNAJB11, DPP3, DPYSL2, DRG1, DYNC1H1, DYNC1I2, EEF1A1, EEF1A2, EEF1B2, EEF1D, EEF1G, EEF2, EFTUD2, EHD2, EIF2S1, EIF3A, EIF3B, EIF3CL, EIF3E, EIF3F, EIF3G, EIF3L, EIF4A1, EIF4A3, EIF4G1, EIF4G2, EIF5A, EIF5A2, EIF6, ELAVL1, ELOB, ENO1, ENO2, ENOPH1, EPRS1, ERP44, ESYT1, EWSR1, FAF1, FASN, FBLN1, FKBP10, FKBP9, FLNA, FLNB, FLNC, FN1, FSTL1, FTH1, G6PD, GANAB, GAPDH, GAR1, GDI1, GDI2, GLRX3, GMFB, GPC1, GSN, GTF2I, H1-2, H1-5, H2AZ2, H2BC13, H2BC21, H3C13, H4C11, HARS1, HDGF, HDLBP, HEBP2, HEXB, HNRNPA1, HNRNPA2B1, HNRNPA3, HNRNPC, HNRNPCL1, HNRNPD, HNRNPDL, HNRNPF, HNRNPH1, HNRNPH3, HNRNPK, HNRNPR, HNRNPU, HNRNPUL1, HSP90AA1, HSP90AB1, HSP90B1, HSPA1A, HSPA1L, HSPA4, HSPA5, HSPA8, HSPA9, HSPB1, HSPD1, HSPG2, HTATSF1, HYOU1, IGBP1, ILF2, ILF3, IQGAP1, IRGQ, ITGB1, KARS1, KPNA3, KPNB1, KTN1, LAMB1, LAMC1, LCP1, LGALS1, LMNA, LMNB1, LMNB2, LRPPRC, LSM2, LSM6, MACROH2A1, MAGOHB, MANBA, MAP1B, MAPRE1, MOV10, MSN, MVP, MXRA5, MYH10, MYH9, MYL6, MYLK, MYO1C, NACA, NAP1L1, NAP1L4, NASP, NES, NEU1, NEXN, NFU1, NME1, NMT1, NMT2, NPEPPS, NPM1, NUCLEOLIN, NUDC, NUDT21, NUDT5, NUMA1, P3H1, P3H3, P3H4, P4HA2, P4HB, PA2G4, PABPC1, PABPC4, PARVA, PCNA, PDIA3, PDIA4, PDIA6, PFDN2, PFN1, PFN2, PLEC, PLOD1, PLOD3, PLS3, PPIB, PRDX3, PRDX4, PRKAR2A, PRKCSH, PRKDC, PRMT1, PRPF8, PSAP, PSMA3, PSMA4, PSMA5, PSMA6, PSMA7, PSMB1, PSMB3, PSMB4, PSMB6, PSMB7, PSMD1, PSMD12, PSMD13, PSMD6, PSMD7, PTBP1, PTBP3, PTCD3, PUF60, PZP, QARS1, RAB1A, RAB7A, RAD23A, RAD23B, RALY, RBBP4, RBM3, RBMXL2, RCN3, RDX, RO60, RPF2, RPL11, RPL12, RPL15, RPL18, RPL22, RPL5, RPL6, RPL7, RPLP0, RPLP2, RPS18, RPS19, RPS2, RPS3, RPS3A, RPS4X, RPS8, RPS9, RRBP1, SAE1, SEPHS1, SEPTIN2, SERPINE1, SERPINH1, SET, SF3B1, SF3B3, SFPQ, SH3BGRL3, SKP1, SLC3A2, SMS, SND1, SNRNP200, SNRPA, SNRPB, SNRPD1, SNRPD2, SNRPD3, SNRPE, SPTAN1, SPTBN1, SRSF11, SRSF2, SRSF7, SSB, SSBP1, SSRP1, ST13, STRBP, SUB1, SUMO1, SUPT16H, SYNCRIP, TFG, THBS1, TLN1, TLN2, TNC, TPD52L2, TPM1, TPM2, TPM3, TPM4, TPP1, TPR, TPT1, TUBA1C, TUBA4A, TUBB, TUBB1, TUBB4B, TXN, TXNDC17, TXNDC5, TXNRD1, UBA1, UCHL1, UGGT1, UPF1, USP5, USP9X, VASN, VAT1, VBP1, VCL, VCP, VIM, WARS1, XRCC5, XRCC6, YBX3, YWHAB, YWHAE, YWHAG, YWHAH, YWHAQ, YWHAZ
Column: media-1.xlsx-GeneLists-Symbol
Caption: proteins and genes that are up- or down-regulated in SARS-CoV-2 infection (Coronascape database comparison, **Supplemental Table 1**)

Genes (403): A2M, AARS1, ACTA2, ACTB, ACTBL2, ACTN1, ACTN4, AFP, AHNAK, ALB, ALPP, ANP32A, ANP32B, ANP32E, ANXA2, ANXA5, ANXA6, AP1B1, AP3B1, AP3B2, AP3D1, APOA1, APOD, ARCN1, ARF1, ARHGAP1, ARHGDIA, ATP5F1B, BCAT1, BCCIP, BGN, BSG, BZW2, C1QBP, CALD1, CALM1, CALR, CALU, CANX, CAP1, CAPN1, CAPN2, CAPNS1, CAPZA1, CAPZB, CAVIN1, CAVIN3, CBX1, CCDC6, CCT2, CCT8, CD248, CDC37, CKAP4, CKB, CLIC1, CLIC4, CLTC, CLTCL1, CNPY2, COL12A1, COL1A1, COL1A2, COL2A1, COL3A1, COL5A1, COL6A1, COL6A2, COL6A3, COPA, COPB1, COPB2, COPZ1, CORO1C, CRK, CRTAP, CSPG4, CTCFL, CTSB, CTSD, CUTA, DBN1, DCN, DCTN1, DCTN2, DDB1, DDX39A, DDX39B, DHX15, DHX9, DIABLO, DKC1, DLST, DNAJB11, DPP3, DPYSL2, DRG1, DYNC1H1, DYNC1I2, EEF1A1, EEF1A2, EEF1B2, EEF1D, EEF1G, EEF2, EFTUD2, EHD2, EIF2S1, EIF3A, EIF3B, EIF3CL, EIF3E, EIF3F, EIF3G, EIF3L, EIF4A1, EIF4A3, EIF4G1, EIF4G2, EIF5A, EIF5A2, EIF6, ELAVL1, ELOB, ENO1, ENO2, ENOPH1, EPRS1, ERP44, ESYT1, EWSR1, FAF1, FASN, FBLN1, FKBP10, FKBP9, FLNA, FLNB, FLNC, FN1, FSTL1, FTH1, G6PD, GANAB, GAPDH, GAR1, GDI1, GDI2, GLRX3, GMFB, GPC1, GSN, GTF2I, H1-2, H1-5, H2AZ2, H2BC13, H2BC21, H3C13, H4C11, HARS1, HDGF, HDLBP, HEBP2, HEXB, HNRNPA1, HNRNPA2B1, HNRNPA3, HNRNPC, HNRNPCL1, HNRNPD, HNRNPDL, HNRNPF, HNRNPH1, HNRNPH3, HNRNPK, HNRNPR, HNRNPU, HNRNPUL1, HSP90AA1, HSP90AB1, HSP90B1, HSPA1A, HSPA1L, HSPA4, HSPA5, HSPA8, HSPA9, HSPB1, HSPD1, HSPG2, HTATSF1, HYOU1, IGBP1, ILF2, ILF3, IQGAP1, IRGQ, ITGB1, KARS1, KPNA3, KPNB1, KTN1, LAMB1, LAMC1, LCP1, LGALS1, LMNA, LMNB1, LMNB2, LRPPRC, LSM2, LSM6, MACROH2A1, MAGOHB, MANBA, MAP1B, MAPRE1, MOV10, MSN, MVP, MXRA5, MYH10, MYH9, MYL6, MYLK, MYO1C, NACA, NAP1L1, NAP1L4, NASP, NES, NEU1, NEXN, NFU1, NME1, NMT1, NMT2, NPEPPS, NPM1, NUCLEOLIN, NUDC, NUDT21, NUDT5, NUMA1, P3H1, P3H3, P3H4, P4HA2, P4HB, PA2G4, PABPC1, PABPC4, PARVA, PCNA, PDIA3, PDIA4, PDIA6, PFDN2, PFN1, PFN2, PLEC, PLOD1, PLOD3, PLS3, PPIB, PRDX3, PRDX4, PRKAR2A, PRKCSH, PRKDC, PRMT1, PRPF8, PSAP, PSMA3, PSMA4, PSMA5, PSMA6, PSMA7, PSMB1, PSMB3, PSMB4, PSMB6, PSMB7, PSMD1, PSMD12, PSMD13, PSMD6, PSMD7, PTBP1, PTBP3, PTCD3, PUF60, PZP, RAB1A, RAB7A, RAD23A, RAD23B, RALY, RBBP4, RBM3, RBMXL2, RCN3, RDX, RO60, RPF2, RPL11, RPL12, RPL15, RPL18, RPL22, RPL5, RPL6, RPL7, RPLP0, RPLP2, RPS18, RPS19, RPS2, RPS3, RPS3A, RPS4X, RPS8, RPS9, RRBP1, SAE1, SEPHS1, SERPINE1, SERPINH1, SET, SF3B1, SF3B3, SFPQ, SH3BGRL3, SKP1, SLC3A2, SMS, SND1, SNRNP200, SNRPA, SNRPB, SNRPD1, SNRPD2, SNRPD3, SNRPE, SPTAN1, SPTBN1, SRSF11, SRSF2, SRSF7, SSB, SSBP1, SSRP1, ST13, STRBP, SUB1, SUMO1, SUPT16H, SYNCRIP, TFG, THBS1, TLN1, TLN2, TNC, TPD52L2, TPM1, TPM2, TPM3, TPM4, TPP1, TPR, TPT1, TUBA1C, TUBA4A, TUBB, TUBB1, TUBB4B, TXN, TXNDC17, TXNDC5, TXNRD1, UBA1, UCHL1, UGGT1, UPF1, USP5, USP9X, VASN, VAT1, VBP1, VCL, VCP, VIM, WARS1, XRCC5, XRCC6, YBX3, YWHAB, YWHAE, YWHAG, YWHAH, YWHAQ, YWHAZ
Column: nihpp-2021.01.24.427965.nxml--Gene
Caption: strong DS affinity. After excluding redundancies, a total of 408 unique proteins were obtained (**Table 1**)  DS-affinity enriched autoantigenome from human HFL1 cellsDownA2MAARSACTA2ACTBACTBL2ACTN1ACTN4AFPAHNAKALBALPPANP32AANP32BANP32CANP32EANXA2ANXA2P2ANXA5ANXA6AP1B1AP3B1AP3B2AP3D1APOA1APODARCN1ARF1ARHGAP1ARHGDIAATP5BBCAT1BCCIPBGNBSGBZW2C1QBPCALD1CALM1CALRCALUCANXCAP1CAPN1CAPN2CAPNS1CAPZA1CAPZBCAVIN1CBX1CCDC6CCT2CCT8CD248CDC37CKAP4CKBCLIC1CLIC4CLTCCLTCL1CNPY2COL12A1COL1A1COL1A2COL2A1COL3A1COL5A1COL6A1COL6A2COL6A3COPACOPB1COPB2COPZ1CORO1CCRKCRTAPCSPG4CTSBCTSDCUTADBN1DCNDCTN1DCTN2DDB1DDX39DDX39BDHX15DHX9DIABLODKC1DLSTDNAJB11DPP3DPYSL2DRG1DYNC1H1DYNC1I2EEF1A1EEF1A2EEF1B2EEF1DEEF1GEEF2EFTUD2EHD2EIF2S1EIF3AEIF3BEIF3CLEIF3EEIF3FEIF3GEIF3LEIF4A1EIF4A3EIF4G1EIF4G2EIF5AEIF5A2EIF6ELAVL1ELOBENO1ENO2ENOPH1EPRSERP44EWSR1FAF1FAM62AFASNFBLN1FKBP10FKBP9FLNAFLNBFLNCFN1FSTL1FTH1G6PDGANABGAPDHGAR1GDI1GDI2GLRX3GMFBGPC1GSNGTF2IH2AFVH2AFYHARSHDGFHDLBPHEBP2HEXBHIST1H1BHIST1H1CHIST1H2BLHIST1H4JHIST2H2BEHIST2H3DHMGB1L1HNRNPA1HNRNPA2B1HNRNPA3HNRNPCHNRNPCL1HNRNPDHNRNPDLHNRNPFHNRNPH1HNRNPH3HNRNPKHNRNPRHNRNPUHNRNPUL1HSP90AA1HSP90AA2HSP90AB1HSP90B1HSPA1AHSPA1LHSPA4HSPA5HSPA8HSPA9HSPB1HSPD1HSPG2HTATSF1HYOU1IGBP1ILF2ILF3IQGAP1IRGQITGB1KARSKPNA3KPNB1KTN1LAMB1LAMC1LCP1LGALS1LMNALMNB1LMNB2LRPPRCLSM2LSM6MAGOHBMANBAMAP1BMAPRE1MOV10MSNMVPMXRA5MYH10MYH9MYL6MYLKMYO1CNACANAP1L1NAP1L4NASPNCLNESNEU1NEXNNFU1NME1NMT1NMT2NPEPPSNPM1NUDCNUDT21NUDT5NUMA1P3H1P3H3P3H4P4HA2P4HBPA2G4PABPC1PABPC4PARVAPCNAPDIA3PDIA4PDIA6PFDN2PFN1PFN2PLECPLOD1PLOD3PLS3PPIBPRDX3PRDX4PRKAR2APRKCDBPPRKCSHPRKDCPRMT1PRPF8PSAPPSMA3PSMA4PSMA5PSMA6PSMA7PSMB1PSMB3PSMB4PSMB6PSMB7PSMD1PSMD12PSMD13PSMD6PSMD7PTBP1PTCD3PUF60PZPQARSRAB1ARAB7ARAD23ARAD23BRALYRBBP4RBM3RBMXL2RCN3RDXROD1RPF2RPL11RPL12RPL15RPL18RPL22RPL5RPL6RPL7RPLP0RPLP2RPS18RPS19RPS2RPS3RPS3ARPS4XRPS8RPS9RRBP1SAE1SEPHS1SEPT2SERPINE1SERPINH1SETSF3B1SF3B3SFPQSFRS11SFRS2SFRS7SH3BGRL3SKP1SLC3A2SMSSND1SNRNP200SNRPASNRPBSNRPD1SNRPD2SNRPD3SNRPESPTAN1SPTBN1SSBSSBP1SSRP1ST13STRBPSUB1SUMO1SUPT16HSYNCRIPTFGTHBS1TLN1TLN2TNCTPD52L2TPM1TPM2TPM3TPM4TPP1TPRTPT1TROVE2TUBA1CTUBA4ATUBBTUBB1TUBB4BTXNTXNDC17TXNDC5TXNRD1UBA1UCHL1UGCGL1UPF1USP5USP9XVASNVAT1VBP1VCLVCPVIMWARSXRCC5XRCC6YBX3YWHABYWHAEYWHAGYWHAHYWHAQYWHAZ

Paper: PMC7836114
